Paper: PMC11725786
Source: Rummagene, which extracts columns of genes from supplementary tables. Genes are given as human symbols even where the study used another organism, and not in the table's order.

Column: pnas.2419625121.sd02.xlsx-16_overlapped_candidates-Unnamed_1
Genes (16): BAP1, BCL9L, DYNLL1, EMC6, GNB1L, KAT7, LIPT2, MEAF6, NF2, PDCL, PEX6, RC3H1, RUVBL2, SETD2, ZBTB10, ZNHIT2

Column: pnas.2419625121.sd02.xlsx-Human_E3_Ubiquitin_Ligases-Unnamed_1
Genes (371): AFF4, AMFR, ANAPC11, ANKIB1, AREL1, ARIH1, ARIH2, ARK2C, BARD1, BFAR, BIRC2, BIRC3, BIRC7, BMI1, BRAP, BRCA1, CBL, CBLB, CBLC, CBLL1, CBLL2, CCNB1IP1, CGRRF1, CHFR, CNOT4, COP1, CUL9, DCST1, DTX1, DTX2, DTX3, DTX3L, DTX4, DZIP3, E4F1, FANCL, G2E3, HACE1, HECTD1, HECTD2, HECTD3, HECTD4, HECW1, HECW2, HERC1, HERC2, HERC3, HERC4, HERC5, HERC6, HLTF, HUWE1, IHO1, IRF2BP1, IRF2BP2, IRF2BPL, KCMF1, KMT2C, KMT2D, LNX1, LNX2, LONRF1, LONRF2, LONRF3, LRSAM1, LTN1, MAEA, MAP3K1, MARCHF1, MARCHF10, MARCHF11, MARCHF2, MARCHF3, MARCHF4, MARCHF5, MARCHF6, MARCHF7, MARCHF8, MARCHF9, MDM4, MECOM, MEX3A, MEX3B, MEX3C, MEX3D, MGRN1, MIB1, MIB2, MID1, MID2, MKRN1, MKRN2, MKRN3, MNAT1, MSL2, MUL1, MYCBP2, MYLIP, NEDD4, NEDD4L, NEURL1, NEURL1B, NEURL3, NFX1, NFXL1, NHLRC1, NOSIP, NSMCE1, OBI1, PCGF1, PCGF2, PCGF3, PCGF5, PCGF6, PDZRN3, PDZRN4, PELI1, PELI2, PELI3, PEX10, PEX12, PEX2, PHF7, PHRF1, PJA1, PJA2, PLAG1, PLAGL1, PML, PPIL2, PRKN, PRPF19, RAD18, RAG1, RAPSN, RBBP6, RBCK1, RBX1, RC3H1, RC3H2, RCHY1, RFFL, RFPL1, RFPL2, RFPL3, RFPL4A, RFPL4AL1, RFPL4B, RFWD3, RING1, RLF, RLIM, RMND5A, RMND5B, RNF10, RNF103, RNF11, RNF111, RNF112, RNF113A, RNF113B, RNF114, RNF115, RNF121, RNF122, RNF123, RNF125, RNF126, RNF128, RNF13, RNF130, RNF133, RNF135, RNF138, RNF139, RNF14, RNF141, RNF144A, RNF144B, RNF145, RNF146, RNF148, RNF149, RNF150, RNF151, RNF152, RNF157, RNF166, RNF167, RNF168, RNF169, RNF17, RNF170, RNF175, RNF180, RNF181, RNF182, RNF183, RNF185, RNF186, RNF187, RNF19A, RNF19B, RNF2, RNF20, RNF207, RNF208, RNF212, RNF212B, RNF213, RNF214, RNF215, RNF216, RNF217, RNF220, RNF222, RNF223, RNF224, RNF225, RNF24, RNF25, RNF26, RNF31, RNF32, RNF34, RNF38, RNF39, RNF4, RNF40, RNF41, RNF43, RNF44, RNF5, RNF6, RNF7, RNF8, RNFT1, RNFT2, RSPRY1, SCAF11, SH3RF1, SH3RF2, SH3RF3, SHPRH, SIAH1, SIAH2, SIAH3, SMURF1, SMURF2, STUB1, SYVN1, TMEM129, TRAF2, TRAF3, TRAF4, TRAF5, TRAF6, TRAF7, TRAIP, TRIM10, TRIM11, TRIM13, TRIM15, TRIM17, TRIM2, TRIM21, TRIM22, TRIM23, TRIM24, TRIM25, TRIM26, TRIM27, TRIM28, TRIM3, TRIM31, TRIM32, TRIM33, TRIM34, TRIM35, TRIM36, TRIM37, TRIM38, TRIM39, TRIM4, TRIM40, TRIM41, TRIM42, TRIM43, TRIM43B, TRIM45, TRIM46, TRIM47, TRIM48, TRIM49, TRIM49B, TRIM49C, TRIM49D1, TRIM5, TRIM50, TRIM51, TRIM52, TRIM54, TRIM55, TRIM56, TRIM58, TRIM59, TRIM6, TRIM60, TRIM61, TRIM62, TRIM63, TRIM64, TRIM64B, TRIM64C, TRIM65, TRIM67, TRIM68, TRIM69, TRIM7, TRIM71, TRIM72, TRIM73, TRIM74, TRIM75, TRIM77, TRIM8, TRIM9, TRIML1, TRIML2, TRIP12, TTC3, UBE3A, UBE3B, UBE3C, UBE3D, UBE4A, UBE4B, UBOX5, UBR1, UBR2, UBR3, UBR4, UBR5, UBR7, UHRF1, UHRF2, UNK, UNKL, VPS11, VPS18, VPS41, VPS8, WDR59, WDSUB1, WWP1, WWP2, XIAP, ZBTB12, ZFP91, ZFPL1, ZFTRAF1, ZNF280A, ZNF341, ZNF511, ZNF521, ZNF598, ZNRF1, ZNRF2, ZNRF3, ZNRF4, ZXDC

Column: pnas.2419625121.sd04.xlsx-Replicate1-Dataset_S4_Genome-wide_resistance_screen_data_for_SK-Hep1_cells
Genes (2478): A1BG, A2ML1, AADAT, ABAT, ABCB10, ABCB11, ABCC1, ABCC5, ABCC6, ABCD2, ABCD4, ABCG4, ABHD13, ABHD17B, ABHD6, ABI3, ABLIM3, ABRAXAS2, ABTB2, ABTB3, ACER1, ACKR4, ACOT6, ACOT9, ACOX3, ACSL4, ACSM2A, ACTL6B, ACTL9, ACTRT1, ACVR1, ACVR1C, ACY3, ADAM15, ADAM22, ADAMTS1, ADAMTS10, ADAMTS2, ADAMTS9, ADAMTSL5, ADCY10, ADCY4, ADD1, ADGRA1, ADGRB1, ADGRE2, ADGRE3, ADGRF1, ADGRF4, ADGRL4, ADM, ADPRS, ADRA2B, ADRM1, AGAP1, AGER, AGPAT3, AGR3, AGRN, AHR, AIFM3, AIP, AK9, AKAP12, AKAP14, AKAP17A, AKAP4, AKAP8, AKR1A1, AKR1D1, ALAS2, ALDH16A1, ALDH3B1, ALDH4A1, ALG10, ALG10B, ALKBH2, ALKBH8, ALPG, ALPK1, ALX1, AMER2, AMH, AMPD2, AMZ2, ANGPTL2, ANGPTL4, ANGPTL8, ANKDD1A, ANKRA2, ANKRD1, ANKRD13C, ANKRD16, ANKRD33B, ANKRD35, ANKRD66, ANO2, ANOS1, ANP32B, ANXA2, ANXA2R, AOPEP, AP1G2, AP1S1, AP5Z1, APBB3, APC2, APOB, APOH, APOL3, APOL5, APPL1, AR, ARF6, ARFGAP2, ARFGEF2, ARG1, ARGFX, ARHGAP20, ARHGAP28, ARHGAP31, ARHGAP4, ARHGDIB, ARHGEF2, ARL2BP, ARLN, ARMC3, ARMH2, ARPIN, ARRDC2, ARRDC3, ARRDC4, ARX, ASB4, ASCC3, ASPSCR1, ATF1, ATF7IP, ATG101, ATG4A, ATG9B, ATOH7, ATOSB, ATP1A4, ATP1B2, ATP1B4, ATP2B1, ATP2B2, ATP2C2, ATP5MC2, ATP5ME, ATP6V1B1, ATP6V1G3, ATP8A1, ATXN7L2, ATXN7L3, AURKC, AVIL, AVPR2, AXDND1, B3GNT7, B4GALNT4, BAG1, BAG6, BAIAP2, BAIAP2L1, BANF1, BBS2, BBX, BCAT1, BCL2A1, BCL2L12, BDH2, BECN1, BECN2, BEND2, BEST2, BEX4, BEX5, BGLAP, BIRC7, BLID, BLOC1S6, BLVRB, BMAL1, BMP15, BMP3, BOD1L2, BORA, BORCS5, BPI, BRAF, BRD1, BRD4, BRD9, BRSK1, BSDC1, BSPRY, BTAF1, BTBD7, BTC, BTD, BUB1B, BYSL, C10orf53, C11orf16, C11orf24, C11orf71, C11orf87, C11orf98, C14orf119, C15orf61, C16orf46, C16orf95, C19orf18, C19orf38, C19orf73, C1QTNF1, C1QTNF12, C1orf105, C1orf159, C20orf141, C21orf91, C22orf39, C2orf80, C3orf22, C3orf52, C4orf46, C5orf24, C5orf47, C6, C8A, C8orf76, C9orf85, CA11, CA12, CA8, CA9, CAB39L, CABP5, CACNA1F, CACNA2D1, CACNG2, CACTIN, CADM4, CALCB, CALCR, CALCRL, CALD1, CALHM4, CALHM5, CALN1, CAND1, CAPN11, CAPN12, CAPN8, CAPS, CAPS2, CARD11, CARD18, CASP4, CASP6, CASP7, CASTOR1, CAT, CATSPERZ, CAV2, CAVIN1, CBARP, CBLC, CBLN1, CBY3, CC2D2A, CCDC102B, CCDC120, CCDC146, CCDC167, CCDC169, CCDC171, CCDC175, CCDC179, CCDC185, CCDC28A, CCDC30, CCDC54, CCDC62, CCDC7, CCDC70, CCDC85A, CCL25, CCND2, CCNJ, CCNJL, CCNL2, CCNT2, CCNYL1, CCR8, CCRL2, CCSAP, CD160, CD164L2, CD177, CD24, CD247, CD320, CD40, CD5, CD55, CD5L, CD6, CD63, CD72, CDA, CDC25C, CDC42SE1, CDC50B, CDCA4, CDH16, CDH17, CDH19, CDH20, CDHR1, CDK15, CDK3, CDK5R2, CDS2, CDX1, CDX2, CDY2B, CDYL, CEACAM18, CEACAM20, CEACAM3, CELF3, CEP15, CEP72, CERS6, CERT1, CFAP141, CFAP263, CFAP46, CFAP68, CFL1, CGB1, CGRRF1, CHCHD10, CHCHD7, CHD3, CHEK2, CHKB, CHL1, CHN2, CHP1, CHRFAM7A, CHRM1, CHRM4, CHRNA1, CHRNA5, CHRNA7, CHRND, CHST13, CHST2, CHST5, CIAO2A, CIART, CIBAR1, CIMIP4, CIPC, CIROZ, CISD2, CISD3, CITED2, CKMT1B, CLASP1, CLCNKB, CLDN1, CLDN14, CLDN16, CLDN2, CLDN20, CLDN24, CLDN5, CLEC10A, CLEC2A, CLEC3B, CLEC4M, CLIC1, CLIC4, CLIC6, CLK3, CLN3, CLN6, CLPS, CLPSL2, CLSTN2, CMAS, CMTM8, CNIH1, CNKSR1, CNMD, CNN2, CNOT7, CNTNAP2, COG6, COL15A1, COL18A1, COL1A2, COL22A1, COL26A1, COL5A3, COL9A2, COL9A3, COLEC11, COMMD2, COMMD5, COMMD6, COQ3, COQ5, CORIN, CORO6, COX14, COX7A1, COX7A2L, CPB2, CPLANE1, CPN1, CPNE6, CPNE7, CPSF6, CPVL, CRCT1, CRIP1, CRIPT, CRLS1, CRMP1, CRP, CRPPA, CRTAM, CRTAP, CRYBA2, CRYGA, CRYL1, CRYZL1, CS, CSAD, CSDC2, CSF3, CST3, CST9, CT47A4, CT47A7, CT47B1, CTAGE4, CTDSP1, CTDSP2, CTDSPL, CTRL, CTSB, CUL1, CUL2, CUX1, CUX2, CWH43, CX3CL1, CXCL1, CXCL16, CXCL17, CXCL8, CXCR1, CXorf38, CYB561A3, CYB5D1, CYBA, CYBB, CYBC1, CYP17A1, CYP27B1, CYP2C18, CYP2D6, CYP2E1, CYP2F1, CYP2J2, CYP3A5, CYP4F22, CYP4F8, CYTH2, CYTH4, DAB2IP, DAZL, DBN1, DCAF12L1, DCAF15, DCAF5, DCAF6, DCAF8, DCBLD1, DCC, DCHS2, DCLRE1C, DCPH1, DCST2, DCSTAMP, DCXR, DDI2, DDIAS, DDR2, DDRGK1, DDX23, DDX5, DDX60L, DECR1, DEDD2, DEF6, DEFA1, DEFB113, DEFB116, DEFB118, DEMA1, DENND1C, DENND5B, DEPDC4, DEPDC5, DERL3, DEUP1, DGKA, DGKE, DGKH, DHCR24, DHCR7, DHRS11, DHRS3, DHRS7B, DHX34, DIAPH2, DIAPH3, DIDO1, DKK4, DKKL1, DLG5, DLGAP2, DLGAP3, DLGAP4, DLX5, DMC1, DMD, DMPK, DMRT3, DMRTA1, DMRTC2, DNAAF5, DNAH2, DNAH5, DNAH6, DNAH7, DNAI7, DNAJB1, DNAJB9, DNAJC13, DNAJC14, DNAJC18, DNAJC24, DNAJC25, DNAJC28, DNAJC3, DNAJC5, DNASE2B, DNM1, DNMBP, DNMT3L, DNTTIP1, DOC2A, DOCK2, DOCK3, DOCK4, DOP1A, DOT1L, DPEP2, DPM3, DPP10, DPP6, DPPA5, DPY19L2, DPYD, DRC10, DRC11L, DSE, DSP, DSPP, DTNA, DTX3L, DTYMK, DUS4L, DUSP10, DUSP21, DVL1, DYDC1, DYDC2, DYRK1B, DYTN, E2F4, E2F6, E2F7, EBF4, EBI3, EBLN2, ECE1, ECH1, ECI2, EDA2R, EEA1, EEF1AKMT3, EEF1D, EEPD1, EFCAB3, EFNA5, EFR3A, EFS, EGR3, EHBP1L1, EHD3, EHMT1, EIF4G3, ELF4, ELOA, ELOA2, EMB, EML2, EML4, ENAM, ENDOV, ENKUR, ENY2, EP300, EPHA3, EPHA6, EPHA7, EPHX3, EPN2, EPS15, EPYC, ERAP1, ERBIN, ERG, ERLEC1, ERLN, ERP29, ERVV-1, ESCO1, EXOC3L4, EXOC7, EZHIP, F13A1, FABP1, FADD, FADS1, FAF2, FAIM, FAM110A, FAM114A1, FAM124A, FAM13A, FAM171B, FAM185A, FAM229A, FAM234B, FAM3A, FAM50A, FAM50B, FAM53A, FAM86B2, FAR1, FARP1, FASTK, FASTKD2, FAT2, FAT4, FBH1, FBLIM1, FBLN1, FBLN2, FBLN5, FBLN7, FBN3, FBXL2, FBXL20, FBXL7, FBXO11, FBXO21, FBXO34, FBXO38, FBXO45, FBXO8, FBXO9, FBXW2, FCHO2, FCHSD2, FCRL1, FCRL3, FCRL5, FER, FER1L6, FFAR4, FGF1, FGF20, FGF4, FGFR2, FHIP2B, FHL1, FIGLA, FKBP1A, FKBP6, FKTN, FLOT1, FLRT2, FLT1, FLT4, FLYWCH2, FMO1, FNBP1, FOLR3, FOSB, FOXC1, FOXD4, FOXJ3, FOXK1, FOXK2, FOXN1, FOXN2, FOXO1, FRG1, FRMPD1, FRY, FSCN1, FSHB, FSTL4, FUCA2, FUZ, FXYD6, FXYD6-FXYD2, FZD1, G0S2, G3BP1, GABARAPL1, GABRB1, GABRB3, GABRR2, GADD45A, GADD45B, GAGE1, GAGE10, GAGE12H, GALE, GALNS, GALNT12, GALNT15, GARIN1A, GARRE1, GAS6, GASK1A, GATA5, GATAD2B, GBP7, GCDH, GCK, GCM2, GDF6, GFRA3, GFRAL, GFUS, GGACT, GGTLC1, GHDC, GIMAP1-GIMAP5, GIN1, GJA5, GJB7, GJC2, GK, GKAP1, GLIPR1, GLIPR1L1, GLIS1, GLIS2, GLIS3, GLOD4, GLP2R, GLRA2, GLRX, GLUD2, GLYATL2, GNA13, GNAI2, GNAQ, GNB2, GNG13, GNG4, GNG8, GNGT1, GNPAT, GNPDA2, GNPTAB, GNPTG, GNRHR, GOLGA2, GOLGA5, GOLGA6L9, GP2, GPAA1, GPAT2, GPATCH11, GPD2, GPHB5, GPM6A, GPM6B, GPR150, GPR3, GPR34, GPR83, GPSM2, GPX2, GRAMD1A, GRAMD1B, GRAMD1C, GRAMD2A, GRAP2, GRB10, GRB7, GRHPR, GRID2, GRIK2, GRIK5, GRIN2B, GRIP1, GRK4, GRK7, GRM2, GSC, GSN, GSPT2, GSTK1, GTF2H1, GTF2IRD1, GTF3C1, GTPBP1, GTSE1, GUCA2A, GYPB, GYPC, GYPE, GZMH, GZMK, H2AC14, H2AC21, H2AC25, H2AP, H2AX, H2AZ1, H2AZ2, H2BC17, H2BW1, H3C11, H3C12, H4C8, HAAO, HAND2, HAO1, HAS1, HAUS2, HAVCR1, HBA2, HBE1, HBZ, HCAR1, HCAR3, HCN2, HDAC1, HDAC5, HEPHL1, HERPUD1, HEXD, HFE, HGFAC, HHEX, HIC2, HIF1A, HIF1AN, HLA-DMA, HLA-DOA, HLF, HMG20A, HMG20B, HMGB1, HMGB3, HMGCLL1, HMGXB3, HMOX1, HNMT, HNRNPH3, HNRNPUL1, HOXC13, HOXD1, HP, HPD, HPR, HRAS, HRH1, HSD11B2, HSD17B11, HSD17B14, HSD17B8, HSF2BP, HSFX1, HSFY2, HSPA1A, HSPA1B, HSPB2, HSPB6, HTATIP2, HTR2A, HTR2C, HTR3A, HTR3D, HTRA3, HYCC1, ICAM3, ICAM4, IDO1, IDO2, IER5L, IFFO1, IFI27, IFI35, IFIT3, IFNA14, IFNGR2, IFT38, IFT56, IGF2BP2, IGFBP2, IGFBP5, IGFL2, IGFL3, IGFL4, IGHMBP2, IGSF5, IHO1, IKZF4, IL10RA, IL12A, IL12B, IL17RA, IL1R1, IL1RAP, IL2RG, IL31RA, IL34, IL36B, IL40, ILK, INA, INAFM1, INMT, INPP5B, INS, INSIG2, INSL3, INSL4, INSYN2A, IP6K3, IQCJ-SCHIP1, IQGAP3, IQSEC1, IQSEC2, IRAK1BP1, IRF3, IRF7, IRF8, IRGC, ISG20, ISL2, ISM1, ITGA7, ITGAE, ITGB1BP1, ITGB5, ITGBL1, ITIH3, ITIH4, ITIH5, ITM2B, ITPRID1, ITPRIPL1, JADE3, JCAD, JMJD7-PLA2G4B, JMY, KANK3, KANSL1, KAT6B, KATNAL1, KBTBD11, KBTBD6, KCNA3, KCNB1, KCNC1, KCNC3, KCNE1, KCNG4, KCNH8, KCNIP4, KCNJ13, KCNJ8, KCNJ9, KCNK12, KCNK7, KCNMB4, KCNQ1, KCNQ4, KCNS3, KCNU1, KCNV2, KCP, KCTD1, KCTD12, KCTD19, KCTD20, KCTD21, KDELR2, KDELR3, KDM4A, KDM4E, KDM6A, KEAP1, KHDC3L, KIAA0232, KIAA0586, KIAA0825, KIAA1143, KIAA1191, KIAA1671, KIF16B, KIF19, KIF1B, KIF21A, KIF3C, KIFBP, KIFC1, KIFC2, KIR2DL3, KL, KLC2, KLF15, KLF17, KLF9, KLHDC10, KLHL13, KLHL17, KLHL36, KLHL5, KLK12, KLK3, KLK5, KLK6, KLRC3, KMT2D, KPNA3, KPNA7, KRABD3, KRAS, KRT10, KRT15, KRT16, KRT2, KRT25, KRT79, KRTAP1-3, KRTAP1-4, KRTAP10-7, KRTAP11-1, KRTAP12-1, KRTAP12-3, KRTAP12-4, KRTAP13-1, KRTAP15-1, KRTAP17-1, KRTAP19-1, KRTAP19-2, KRTAP19-7, KRTAP19-8, KRTAP20-2, KRTAP21-1, KRTAP21-2, KRTAP23-1, KRTAP3-2, KRTAP4-8, KRTAP5-10, KRTAP5-5, KRTAP5-9, KRTAP6-2, KRTAP9-6, L3MBTL2, LACTB2, LAG3, LAIR2, LAMA2, LAMC1, LAMP1, LAMP3, LAMTOR5, LAP3, LAPTM4A, LASP1, LBX2, LCE2A, LCE2C, LCE3D, LCE3E, LCE6A, LCLAT1, LCN12, LCN8, LCNL1, LCORL, LCT, LDAH, LDHAL6A, LDHAL6B, LDLR, LDLRAP1, LEPROTL1, LETM2, LGALS12, LGALS13, LGALS14, LGR5, LHB, LHPP, LHX1, LHX3, LHX5, LIF, LILRB5, LIMD2, LINGO1, LINGO4, LIPE, LMAN1, LMBR1, LMF2, LMO1, LMO3, LMOD2, LMX1A, LNX1, LONP2, LOXHD1, LPAR1, LPAR4, LPAR5, LPCAT3, LPO, LRFN1, LRFN2, LRG1, LRIT3, LRP10, LRP3, LRRC17, LRRC3B, LRRC3C, LRRC55, LRRC63, LRRC7, LRRC74B, LRRIQ1, LRRTM3, LRTM2, LSM14B, LSMEM2, LSP1, LSR, LTB4R, LTBP2, LVRN, LY6G5B, LY6H, LY75-CD302, LY86, LY9, LYPD3, LYPD5, LYPLAL1, LYRM1, LYRM9, LYSMD2, LYSMD4, LZIC, LZTS2, MACF1, MACIR, MADD, MAEL, MAGEA1, MAGEA2, MAGEA3, MAGEB18, MAGEB6, MAGEC3, MAGED2, MAGEL2, MAJIN, MAN1C1, MAP1A, MAP1S, MAP2K6, MAP3K12, MAP3K4, MAP6, MAPK10, MAPK11, MAPK3, MAPK7, MARCHF4, MARCHF8, MATK, MBD1, MC1R, MC2R, MC5R, MCAM, MCHR2, MCIDAS, MCOLN2, MCU, MDFIC, MED15, MED17, MEDAG, MEF2D, MEGF10, MEGF8, MEI4, MELTF, METTL13, METTL25, MEX3A, MFAP3, MFAP3L, MFNG, MFRP, MFSD12, MGAM, MGARP, MGAT2, MGAT4A, MGME1, MGRN1, MGST3, MICU1, MICU2, MIDEAS, MIF, MIMS2, MIOX, MKRN1, MLH3, MMAA, MMD, MMEL1, MMP10, MMP15, MMUT, MN1, MOAP1, MOB1A, MOB1B, MOB3A, MOB3C, MOG, MOK, MORC4, MORF4L1, MOSPD2, MPDU1, MPHOSPH8, MPP3, MPPED2, MPV17, MR1, MRC1, MRGPRD, MRGPRG, MROH2A, MROH2B, MRPL52, MRPS5, MS4A14, MS4A15, MSMP, MTA2, MTARC2, MTCP1, MTDH, MTFMT, MTHFR, MTMR14, MTMR2, MTMR7, MUC12, MUC17, MUC20, MUC21, MUSK, MX2, MXD3, MXRA8, MYB, MYBPC1, MYBPC3, MYCBPAP, MYD88, MYF6, MYG1, MYH14, MYL6, MYO3A, MYO6, MYO7B, MYOG, MYOM1, MZF1, MZT2A, NAALADL2, NACA2, NACC2, NAGK, NAGLU, NANOG, NANOS2, NANS, NAT1, NAT10, NAT2, NAV1, NBEA, NBEAL1, NBL1, NBPF4, NCAPH, NCK1, NCK2, NCKAP5L, NCOA3, NCOA4, NDRG1, NDST2, NDUFA5, NDUFV3, NECTIN3, NECTIN4, NEK10, NEK3, NEK8, NEURL1B, NEURL2, NEUROD2, NEXMIF, NF1, NFE2, NFKB1, NFX1, NFYA, NGB, NGEF, NGF, NGRN, NHERF1, NIPA1, NKAIN1, NKAPL, NKPD1, NKX2-2, NKX2-6, NLGN4Y, NLRP3, NMNAT3, NMRK2, NNMT, NOCT, NOL8, NPAP1, NPC1, NPFF, NPFFR2, NPM3, NPR2, NPSR1, NPY1R, NR1I2, NR2E1, NR6A1, NRAP, NRBP1, NRCAM, NRG3, NRIP1, NRK, NSD3, NSFL1C, NSUN3, NT5DC2, NTN4, NTNG1, NTS, NUAK2, NUCB1, NUDT10, NUDT11, NUDT16L1, NUDT2, NUDT8, NUP155, NUP210L, NUP88, NWD1, NXF2, NXF2B, NXNL2, NXPE2, NXPH1, NYNRIN, OAF, OARD1, OAS2, OAZ2, OCEL1, ODAPH, OLFM3, OOSP2, OPHN1, OPN1MW, OPN1MW2, OPRL1, OR10G8, OR10H2, OR10K2, OR10Z1, OR11H12, OR12D2, OR13D1, OR14A16, OR1D5, OR1E1, OR1E2, OR1J2, OR1L1, OR2A1, OR2AG1, OR2B11, OR2B2, OR2B6, OR2F1, OR2G6, OR2M3, OR2T8, OR4C11, OR4C13, OR4C3, OR4D2, OR4F16, OR4L1, OR4M1, OR4P4, OR4Q3, OR51B4, OR52B2, OR52K2, OR5D18, OR5J2, OR5K2, OR5L2, OR6C4, OR6C6, OR6C65, OR7C2, OR8G1, OR9G1, OR9G4, OR9I1, OR9K2, ORM1, OSBP2, OSBPL11, OVOL3, OXTR, P2RX4, P2RY12, P2RY4, P4HA1, P4HB, PA2G4, PABPC1L2B, PACS1, PADI2, PADI4, PAEP, PAGE2B, PAGE5, PAK5, PAK6, PALD1, PAMR1, PAN2, PAPOLG, PARD3, PARD3B, PARD6G, PARP2, PARVG, PATL1, PAWR, PAX4, PAX8, PCCB, PCDHA12, PCDHGA11, PCDHGA8, PCDHGC4, PCED1A, PCGF5, PCGF6, PCIF1, PCK1, PCSK1N, PCYOX1L, PCYT2, PDCL, PDE10A, PDE1C, PDE3A, PDE4D, PDE5A, PDE6H, PDF, PDGFRL, PDHA2, PDIA5, PDLIM2, PDP2, PDZD4, PEBP4, PEDS1-UBE2V1, PEPD, PERM1, PEX10, PEX13, PEX14, PEX16, PEX5, PEX5L, PEX6, PEX7, PFN2, PGBD2, PGLYRP3, PHC2, PHEX, PHF10, PHF13, PHF2, PHF8, PHKB, PHLDA1, PHOSPHO2, PHPT1, PHYHIPL, PI16, PI4KB, PICALM, PIGP, PIGQ, PIGT, PIK3C2B, PIK3C2G, PIK3CD, PIK3R3, PIM3, PIMREG, PIP5K1B, PIWIL2, PIWIL3, PJA2, PJVK, PKD1L1, PKD1L3, PKP1, PLA2G4B, PLA2R1, PLAAT2, PLCD4, PLCE1, PLD2, PLD3, PLEKHA5, PLEKHG4, PLEKHG7, PLEKHM3, PLEKHO1, PLEKHS1, PLET1, PLG, PLOD1, PLOD3, PLPPR5, PLSCR1, PLTP, PLXNA3, PMAIP1, PMCH, PML, PNMA8B, PNPLA2, PNPLA5, PNPLA6, PNRC1, POC1B, PODNL1, POLD3, POLR2C, POLR3F, POM121, POM121C, PON2, POPDC3, POTEC, POTEI, POU1F1, POU2AF3, POU3F4, POU4F1, POU4F3, PPARD, PPEF1, PPFIBP2, PPIL1, PPIL6, PPM1H, PPM1J, PPP1CB, PPP1R14C, PPP1R14D, PPP1R1B, PPP1R26, PPP1R3D, PPP1R3E, PPP1R7, PPP1R9A, PPP3CC, PPP4R1, PRDM13, PRDM15, PRDX2, PRELID2, PREP, PRG3, PRH2, PRKAG2, PRKAR1A, PRKAR1B, PRKAR2A, PRKCG, PRKD3, PRM1, PRM2, PRMT8, PROKR1, PROP1, PRPF39, PRR11, PRR16, PRR18, PRR20A, PRR23D1, PRRG2, PRRT4, PRRX2, PRSS12, PRSS23, PRSS8, PRTFDC1, PSCA, PSEN1, PSKH1, PSMB10, PSMB6, PSMC3IP, PSMC4, PSMD10, PSMD11, PSME2, PSMG4, PSORS1C2, PTGDR2, PTGER2, PTGER3, PTH2R, PTK2, PTMS, PTPN21, PTPN9, PTPRD, PTPRN2, PTPRZ1, PTX3, PUS7, PXDNL, PXMP2, PXN, PYM1, QNG1, QPRT, QSOX1, QSOX2, QTRT1, R3HDM1, R3HDML, RAB11A, RAB11FIP1, RAB14, RAB19, RAB3C, RAB40C, RAB8A, RABIF, RAD18, RAD51AP1, RAET1E, RAI2, RALGAPA2, RALGAPB, RALGDS, RAMAC, RANBP17, RAP1GDS1, RAPSN, RARG, RARS2, RASGEF1B, RASGRF1, RASGRP4, RASIP1, RASL11B, RASSF3, RASSF7, RASSF9, RAVER1, RBAK, RBFOX3, RBIS, RBM11, RBM23, RBM44, RBM46, RBM5, RBM7, RBMS3, RBMX, RBMY1B, RCAN1, RCBTB1, RCBTB2, RDH13, RECK, RECQL, REG3G, RENBP, RESP18, REV1, RFLNA, RFPL4B, RFX4, RGL3, RGMB, RGN, RGPD4, RGPD8, RGS17, RGS7, RHAG, RHBDF1, RHCE, RHOBTB1, RHOBTB3, RHOJ, RHOXF2, RHOXF2B, RIC8A, RIN1, RIOX1, RIPK1, RNASE12, RNASE6, RNF123, RNF125, RNF144B, RNF151, RNF168, RNF183, RNF19B, RNF2, RNF207, RNF214, RNF215, RNF220, RNF6, RNPEPL1, ROBO3, ROBO4, ROGDI, ROPN1, RORA, ROS1, RP9, RPL10L, RPL41, RPS27L, RPS6KA3, RPS6KB1, RSPO1, RSPO3, RTL9, RTP1, RTP3, RTP4, RUNX1, RUSC1, RWDD1, RXRA, RXYLT1, S100A13, S100A6, S100G, SACK1G, SALL3, SAMD13, SAMD4B, SAMHD1, SAMTOR, SAP30, SAPCD2, SAT2, SAXO4, SBF1, SCFD2, SCGB1A1, SCGB2A1, SCN1B, SCN8A, SCNN1D, SCP2D1, SCUBE3, SCYL1, SCYL2, SDC1, SDCBP2, SDR39U1, SEBOX, SEC14L1, SEC22C, SELENOI, SELENOW, SEMA4B, SEMG1, SEPTIN11, SEPTIN4, SEPTIN6, SERAC1, SERINC1, SERINC4, SERPINA12, SERPINB11, SERPINB12, SERPINB5, SERPINB9, SERPINH1, SERPINI2, SETD2, SETDB2, SGCZ, SGK3, SH2D1A, SH2D4B, SH2D7, SH3BGRL, SH3D19, SH3TC1, SH3YL1, SHANK1, SHB, SHH, SHISA7, SHROOM1, SIAE, SIAH2, SIDT2, SIGLEC10, SIGLEC7, SIK1, SIN3A, SLC10A4, SLC14A1, SLC15A1, SLC15A4, SLC16A13, SLC16A4, SLC16A7, SLC17A3, SLC17A5, SLC18A1, SLC22A16, SLC22A24, SLC22A3, SLC24A3, SLC25A10, SLC25A14, SLC25A16, SLC25A22, SLC25A37, SLC25A39, SLC25A43, SLC25A44, SLC25A53, SLC26A11, SLC28A3, SLC2A14, SLC30A7, SLC34A2, SLC34A3, SLC35C1, SLC35E4, SLC35F2, SLC35G2, SLC35G6, SLC37A1, SLC38A5, SLC39A12, SLC39A14, SLC39A2, SLC39A5, SLC39A6, SLC43A2, SLC44A1, SLC46A3, SLC4A11, SLC51A, SLC5A11, SLC5A12, SLC6A12, SLC6A5, SLC7A9, SLC9A1, SLC9C1, SLC9C2, SLCO1B1, SLCO2B1, SLCO4A1, SLITRK1, SLITRK2, SLITRK3, SLPI, SMAD4, SMAD6, SMARCAD1, SMG8, SMIM14, SMIM22, SMOC1, SMOC2, SMR3A, SMYD1, SNAPC2, SNED1, SNPH, SNX14, SNX25, SNX30, SOD3, SORT1, SOST, SOX14, SOX21, SP140L, SPACA4, SPAG11A, SPAG11B, SPAG8, SPAG9, SPANXN4, SPDYC, SPEG, SPHK2, SPIN2A, SPIN2B, SPINDOC, SPINK13, SPINK8, SPINK9, SPMIP5, SPMIP6, SPMIP7, SPON1, SPP2, SPRED1, SPRN, SPRYD4, SPRYD7, SPSB4, SPTLC1, SPTLC2, SPTSSA, SPTY2D1, SQLE, SRARP, SRCIN1, SRD5A1, SRD5A2, SREK1, SRGAP1, SRGAP2B, SRRM1, SRRM4, SRXN1, SSMEM1, SSR1, SSTR2, SSUH2, SSX4, ST6GAL2, ST6GALNAC4, ST6GALNAC6, ST8SIA1, ST8SIA3, STAM, STARD9, STAT4, STAT6, STC2, STEAP3, STIMATE-MUSTN1, STK31, STK32C, STK33, STKLD1, STMND1, STMP1, STON1-GTF2A1L, STPG2, STRADA, STRADB, STX17, STX4, SULF1, SULF2, SUMF2, SUOX, SURF1, SUSD2, SUSD3, SVEP1, SWT1, SYCE2, SYNJ2BP-COX16, SYT17, SYTL4, TAAR9, TACC1, TACC3, TACO1, TACR1, TAF4, TAFA1, TAGLN2, TAL2, TARBP2, TARM1, TAS2R14, TAS2R39, TAX1BP1, TBC1D10C, TBC1D17, TBC1D8, TBL1X, TBX2, TBXT, TCEAL1, TCEAL6, TCEANC, TCF15, TCF20, TCF23, TCF3, TCF7L2, TCIM, TDO2, TECRL, TEKTIP1, TEKTL1, TEN1, TENM3, TENT5D, TESK1, TESPA1, TET1, TEX101, TEX14, TEX2, TEX26, TEX261, TEX30, TFCP2, TFDP3, TFEB, TFF1, TFF3, TGDS, TGFB1I1, TGFBR2, TGFBR3L, TGIF2LY, TGM1, TGM6, TGOLN2, THAP3, THAP7, THEM4, THEM6, THNSL1, THNSL2, THRSP, THSD1, THSD4, THY1, THYN1, TICAM1, TIE1, TIFA, TINAG, TIPRL, TKFC, TLCD1, TLR6, TM2D2, TM2D3, TM7SF3, TM9SF4, TMEM102, TMEM115, TMEM120B, TMEM134, TMEM140, TMEM141, TMEM14B, TMEM151A, TMEM158, TMEM164, TMEM165, TMEM17, TMEM171, TMEM175, TMEM18, TMEM182, TMEM184A, TMEM191B, TMEM200A, TMEM203, TMEM231, TMEM240, TMEM253, TMEM255A, TMEM255B, TMEM266, TMEM268, TMEM278, TMEM35A, TMEM38B, TMEM41A, TMEM43, TMEM44, TMEM70, TMEM86A, TMEM92, TMPRSS13, TMPRSS3, TMPRSS5, TMTC2, TMTC4, TNF, TNFRSF10D, TNFRSF11B, TNFRSF8, TNFSF10, TNK2, TNKS, TNNC2, TNNT1, TNP2, TNRC6C, TNS4, TOB1, TOGARAM2, TOMM20L, TOMM6, TOMM7, TOX3, TP53, TP53I3, TPGS1, TPRA1, TPRKB, TPRX1, TPTEP2-CSNK1E, TPX2, TRAP1, TRIB3, TRIL, TRIM17, TRIM24, TRIM32, TRIM48, TRIM49D1, TRIM56, TRIP13, TRMO, TRMT10C, TRMT44, TROAP, TRPC5, TRPC5OS, TRPM1, TRPM2, TRUB1, TSC22D4, TSHZ1, TSKS, TSPAN19, TSPAN3, TSPAN31, TSPAN4, TSPAN7, TSPAN8, TSPAN9, TSPO2, TSPY10, TSPY8, TSPYL4, TSSC4, TSSK2, TTLL10, TTLL11, TUBA3D, TUBB1, TULP3, TXNL1, TXNRD1, TXNRD3, TYR, TYROBP, TYW5, UACA, UAP1, UBAC1, UBALD2, UBAP2L, UBASH3A, UBE2L6, UBE3C, UBE4A, UBTD1, UBXN1, UBXN4, UCKL1, UCN2, UGT2B28, UGT2B7, UGT3A2, UMODL1, UNC119, UNC119B, UNC45B, UNC5A, UNC5D, UNCX, UQCRC1, UQCRH, UQCRHL, URGCP-MRPS24, USF2, USH1C, USP16, USP17L11, USP17L19, USP20, USP25, USP26, USP28, USP33, USP43, USP9Y, UTRN, VAC14, VASN, VDAC2, VEZF1, VIL1, VIPAS39, VMA21, VN1R2, VNN2, VPREB3, VPS11, VPS37D, VPS39, VPS54, VPS9D1, VRK2, VSIG1, VSIR, VSTM4, VTI1A, VWDE, VWF, WAC, WASHC2C, WASHC4, WASL, WDCP, WDR11, WDR38, WDR41, WDR6, WDSUB1, WEE1, WFDC10B, WFDC12, WFDC6, WFDC8, WHRN, WIF1, WNT10A, WNT7B, WTAP, WTIP, WWC1, WWC2, WWC3, XKR9, XPO5, XPO7, YDJC, YIPF6, YJEFN3, YWHAE, YY2, ZBTB33, ZBTB38, ZBTB45, ZBTB7C, ZBTB9, ZC2HC1B, ZC3H11D, ZC3H12B, ZC3H4, ZC3H7B, ZCCHC10, ZCCHC14, ZCCHC17, ZCCHC7, ZDHHC13, ZDHHC23, ZFAND6, ZFHX4, ZFP14, ZFP36L2, ZFP42, ZFP82, ZFYVE1, ZFYVE21, ZFYVE27, ZIC2, ZIC5, ZIK1, ZKSCAN8, ZMIZ1, ZMYM1, ZNF12, ZNF121, ZNF135, ZNF17, ZNF175, ZNF181, ZNF197, ZNF2, ZNF200, ZNF207, ZNF229, ZNF25, ZNF250, ZNF254, ZNF260, ZNF264, ZNF276, ZNF277, ZNF311, ZNF326, ZNF329, ZNF347, ZNF358, ZNF385C, ZNF394, ZNF397, ZNF414, ZNF419, ZNF440, ZNF444, ZNF451, ZNF486, ZNF488, ZNF490, ZNF491, ZNF492, ZNF517, ZNF524, ZNF529, ZNF530, ZNF547, ZNF549, ZNF550, ZNF565, ZNF57, ZNF579, ZNF583, ZNF585B, ZNF593, ZNF594, ZNF608, ZNF616, ZNF665, ZNF669, ZNF697, ZNF699, ZNF711, ZNF713, ZNF717, ZNF74, ZNF749, ZNF768, ZNF77, ZNF770, ZNF771, ZNF774, ZNF780A, ZNF790, ZNF8, ZNF804B, ZNF814, ZNF816, ZNF835, ZNF84, ZNF844, ZNF853, ZNF90, ZNRD2, ZRANB1, ZSCAN25, ZSWIM4, ZSWIM6, ZXDB, ZZEF1

Column: pnas.2419625121.sd05.xlsx-Hep3B-Unnamed_1
Genes (514): AAK1, ABL1, ABL2, ACVR1, ACVR1B, ACVR1C, ACVR2A, ACVR2B, ACVRL1, ADCK1, ADCK2, ADCK5, AKT1, AKT2, AKT3, ALK, ALPK1, ALPK2, ALPK3, AMHR2, ANKK1, ARAF, ATM, ATR, AURKA, AURKB, AURKC, AXL, BCKDK, BLK, BMP2K, BMPR1A, BMPR1B, BMPR2, BMX, BRAF, BRSK1, BRSK2, BTK, BUB1, BUB1B, CAMK1, CAMK1D, CAMK1G, CAMK2A, CAMK2B, CAMK2D, CAMK2G, CAMK4, CAMKK1, CAMKK2, CAMKV, CASK, CDC42BPA, CDC42BPB, CDC42BPG, CDC7, CDK1, CDK10, CDK11A, CDK11B, CDK12, CDK13, CDK14, CDK15, CDK16, CDK17, CDK18, CDK19, CDK2, CDK20, CDK3, CDK4, CDK5, CDK6, CDK7, CDK8, CDK9, CDKL1, CDKL2, CDKL3, CDKL4, CDKL5, CHEK1, CHEK2, CHUK, CILK1, CIT, CLK1, CLK2, CLK3, CLK4, COPB1, COQ8A, COQ8B, CSF1R, CSK, CSNK1A1, CSNK1A1L, CSNK1D, CSNK1E, CSNK1G1, CSNK1G2, CSNK1G3, CSNK2A1, CSNK2A2, CSNK2A3, DAPK1, DAPK2, DAPK3, DCLK1, DCLK2, DCLK3, DDR1, DDR2, DMPK, DSTYK, DYRK1A, DYRK1B, DYRK2, DYRK3, DYRK4, EEF2K, EGFR, EIF2AK1, EIF2AK2, EIF2AK3, EIF2AK4, EPHA1, EPHA10, EPHA2, EPHA3, EPHA4, EPHA5, EPHA6, EPHA7, EPHA8, EPHB1, EPHB2, EPHB3, EPHB4, EPHB6, ERBB2, ERBB3, ERBB4, ERN1, ERN2, FASTK, FER, FES, FGFR1, FGFR2, FGFR3, FGFR4, FGR, FLT1, FLT3, FLT4, FRK, FYN, GAK, GRK1, GRK2, GRK3, GRK4, GRK5, GRK6, GRK7, GSK3A, GSK3B, GUCY2C, GUCY2D, GUCY2F, HASPIN, HCK, HIPK1, HIPK2, HIPK3, HIPK4, HUNK, IGF1R, IKBKB, IKBKE, ILK, INSR, INSRR, IRAK1, IRAK2, IRAK3, IRAK4, ITK, JAK1, JAK2, JAK3, KALRN, KDR, KIT, KPNB1, KSR1, KSR2, LATS1, LATS2, LCK, LIMK1, LIMK2, LMTK1, LMTK2, LMTK3, LRRK1, LRRK2, LTK, LYN, MAK, MAP2K1, MAP2K2, MAP2K3, MAP2K4, MAP2K5, MAP2K6, MAP2K7, MAP3K1, MAP3K10, MAP3K11, MAP3K12, MAP3K13, MAP3K14, MAP3K15, MAP3K19, MAP3K2, MAP3K20, MAP3K3, MAP3K4, MAP3K5, MAP3K6, MAP3K7, MAP3K8, MAP3K9, MAP4K1, MAP4K2, MAP4K3, MAP4K4, MAP4K5, MAPK1, MAPK10, MAPK11, MAPK12, MAPK13, MAPK14, MAPK15, MAPK3, MAPK4, MAPK6, MAPK7, MAPK8, MAPK9, MAPKAPK2, MAPKAPK3, MAPKAPK5, MARK1, MARK2, MARK3, MARK4, MAST1, MAST2, MAST3, MAST4, MASTL, MATK, MELK, MERTK, MET, MINK1, MKNK1, MKNK2, MLKL, MOK, MOS, MST1R, MTOR, MUSK, MYLK, MYLK2, MYLK3, MYLK4, MYO3A, MYO3B, NEK1, NEK10, NEK11, NEK2, NEK3, NEK4, NEK5, NEK6, NEK7, NEK8, NEK9, NIM1K, NLK, NPR1, NPR2, NRBP1, NRBP2, NRK, NTRK1, NTRK2, NTRK3, NUAK1, NUAK2, NUP98, OBSCN, OXSR1, PAK1, PAK2, PAK3, PAK4, PAK5, PAK6, PAN3, PASK, PBK, PDGFRA, PDGFRB, PDIK1L, PDK1, PDK2, PDK3, PDK4, PDPK1, PEAK1, PHKG1, PHKG2, PIK3CA, PIK3CG, PIK3R4, PIM1, PIM2, PIM3, PINK1, PKDCC, PKMYT1, PKN1, PKN2, PKN3, PLK1, PLK2, PLK3, PLK4, PLK5, PNCK, PRAG1, PRKAA1, PRKAA2, PRKACA, PRKACB, PRKACG, PRKCA, PRKCB, PRKCD, PRKCE, PRKCG, PRKCH, PRKCI, PRKCQ, PRKCZ, PRKD1, PRKD2, PRKD3, PRKDC, PRKG1, PRKG2, PRKX, PRP4K, PSKH1, PSKH2, PSMB2, PSMC4, PSMD11, PSMD6, PTK2, PTK2B, PTK6, PTK7, PXK, RAF1, RET, RIOK1, RIOK2, RIOK3, RIPK1, RIPK2, RIPK3, RIPK4, RNASEL, ROCK1, ROCK2, ROR1, ROR2, ROS1, RPL11, RPL3, RPS13, RPS6KA1, RPS6KA2, RPS6KA3, RPS6KA4, RPS6KA5, RPS6KA6, RPS6KB1, RPS6KB2, RPS6KC1, RPS6KL1, RSKR, RYK, SBK1, SBK2, SCYL1, SCYL2, SCYL3, SGK1, SGK2, SGK3, SIK1, SIK2, SIK3, SLK, SMG1, SNRK, SPEG, SRC, SRMS, SRPK1, SRPK2, SRPK3, STK10, STK11, STK16, STK17A, STK17B, STK24, STK25, STK26, STK3, STK31, STK32A, STK32B, STK32C, STK33, STK35, STK36, STK38, STK38L, STK39, STK4, STK40, STKLD1, STRADA, STRADB, STYK1, SYK, TAOK1, TAOK2, TAOK3, TBCK, TBK1, TEC, TEK, TESK1, TESK2, TEX14, TGFBR1, TGFBR2, TIE1, TLK1, TLK2, TNIK, TNK1, TNK2, TNNI3K, TP53RK, TRIB1, TRIB2, TRIB3, TRIO, TRPM6, TRPM7, TSSK1B, TSSK2, TSSK3, TSSK4, TSSK6, TTBK1, TTBK2, TTK, TTN, TXK, TYK2, TYRO3, UHMK1, ULK1, ULK2, ULK3, ULK4, VRK1, VRK2, VRK3, WEE1, WEE2, WNK1, WNK2, WNK3, WNK4, YES1, ZAP70

Column: pnas.2419625121.sd05.xlsx-MHCC97H-Unnamed_1
Genes (513): AAK1, ABL1, ABL2, ACVR1, ACVR1B, ACVR1C, ACVR2A, ACVR2B, ACVRL1, ADCK1, ADCK2, ADCK5, AKT1, AKT2, AKT3, ALK, ALPK1, ALPK2, ALPK3, AMHR2, ANKK1, ARAF, ATM, ATR, AURKA, AURKB, AURKC, AXL, BCKDK, BLK, BMP2K, BMPR1A, BMPR1B, BMPR2, BMX, BRAF, BRSK1, BRSK2, BTK, BUB1, BUB1B, CAMK1, CAMK1D, CAMK1G, CAMK2A, CAMK2B, CAMK2D, CAMK2G, CAMK4, CAMKK1, CAMKK2, CAMKV, CASK, CDC42BPA, CDC42BPB, CDC42BPG, CDC7, CDK1, CDK10, CDK11B, CDK12, CDK13, CDK14, CDK15, CDK16, CDK17, CDK18, CDK19, CDK2, CDK20, CDK3, CDK4, CDK5, CDK6, CDK7, CDK8, CDK9, CDKL1, CDKL2, CDKL3, CDKL4, CDKL5, CHEK1, CHEK2, CHUK, CILK1, CIT, CLK1, CLK2, CLK3, CLK4, COPB1, COQ8A, COQ8B, CSF1R, CSK, CSNK1A1, CSNK1A1L, CSNK1D, CSNK1E, CSNK1G1, CSNK1G2, CSNK1G3, CSNK2A1, CSNK2A2, CSNK2A3, DAPK1, DAPK2, DAPK3, DCLK1, DCLK2, DCLK3, DDR1, DDR2, DMPK, DSTYK, DYRK1A, DYRK1B, DYRK2, DYRK3, DYRK4, EEF2K, EGFR, EIF2AK1, EIF2AK2, EIF2AK3, EIF2AK4, EPHA1, EPHA10, EPHA2, EPHA3, EPHA4, EPHA5, EPHA6, EPHA7, EPHA8, EPHB1, EPHB2, EPHB3, EPHB4, EPHB6, ERBB2, ERBB3, ERBB4, ERN1, ERN2, FASTK, FER, FES, FGFR1, FGFR2, FGFR3, FGFR4, FGR, FLT1, FLT3, FLT4, FRK, FYN, GAK, GRK1, GRK2, GRK3, GRK4, GRK5, GRK6, GRK7, GSK3A, GSK3B, GUCY2C, GUCY2D, GUCY2F, HASPIN, HCK, HIPK1, HIPK2, HIPK3, HIPK4, HUNK, IGF1R, IKBKB, IKBKE, ILK, INSR, INSRR, IRAK1, IRAK2, IRAK3, IRAK4, ITK, JAK1, JAK2, JAK3, KALRN, KDR, KIT, KPNB1, KSR1, KSR2, LATS1, LATS2, LCK, LIMK1, LIMK2, LMTK1, LMTK2, LMTK3, LRRK1, LRRK2, LTK, LYN, MAK, MAP2K1, MAP2K2, MAP2K3, MAP2K4, MAP2K5, MAP2K6, MAP2K7, MAP3K1, MAP3K10, MAP3K11, MAP3K12, MAP3K13, MAP3K14, MAP3K15, MAP3K19, MAP3K2, MAP3K20, MAP3K3, MAP3K4, MAP3K5, MAP3K6, MAP3K7, MAP3K8, MAP3K9, MAP4K1, MAP4K2, MAP4K3, MAP4K4, MAP4K5, MAPK1, MAPK10, MAPK11, MAPK12, MAPK13, MAPK14, MAPK15, MAPK3, MAPK4, MAPK6, MAPK7, MAPK8, MAPK9, MAPKAPK2, MAPKAPK3, MAPKAPK5, MARK1, MARK2, MARK3, MARK4, MAST1, MAST2, MAST3, MAST4, MASTL, MATK, MELK, MERTK, MET, MINK1, MKNK1, MKNK2, MLKL, MOK, MOS, MST1R, MTOR, MUSK, MYLK, MYLK2, MYLK3, MYLK4, MYO3A, MYO3B, NEK1, NEK10, NEK11, NEK2, NEK3, NEK4, NEK5, NEK6, NEK7, NEK8, NEK9, NIM1K, NLK, NPR1, NPR2, NRBP1, NRBP2, NRK, NTRK1, NTRK2, NTRK3, NUAK1, NUAK2, NUP98, OBSCN, OXSR1, PAK1, PAK2, PAK3, PAK4, PAK5, PAK6, PAN3, PASK, PBK, PDGFRA, PDGFRB, PDIK1L, PDK1, PDK2, PDK3, PDK4, PDPK1, PEAK1, PHKG1, PHKG2, PIK3CA, PIK3CG, PIK3R4, PIM1, PIM2, PIM3, PINK1, PKDCC, PKMYT1, PKN1, PKN2, PKN3, PLK1, PLK2, PLK3, PLK4, PLK5, PNCK, PRAG1, PRKAA1, PRKAA2, PRKACA, PRKACB, PRKACG, PRKCA, PRKCB, PRKCD, PRKCE, PRKCG, PRKCH, PRKCI, PRKCQ, PRKCZ, PRKD1, PRKD2, PRKD3, PRKDC, PRKG1, PRKG2, PRKX, PRP4K, PSKH1, PSKH2, PSMB2, PSMC4, PSMD11, PSMD6, PTK2, PTK2B, PTK6, PTK7, PXK, RAF1, RET, RIOK1, RIOK2, RIOK3, RIPK1, RIPK2, RIPK3, RIPK4, RNASEL, ROCK1, ROCK2, ROR1, ROR2, ROS1, RPL11, RPL3, RPS13, RPS6KA1, RPS6KA2, RPS6KA3, RPS6KA4, RPS6KA5, RPS6KA6, RPS6KB1, RPS6KB2, RPS6KC1, RPS6KL1, RSKR, RYK, SBK1, SBK2, SCYL1, SCYL2, SCYL3, SGK1, SGK2, SGK3, SIK1, SIK2, SIK3, SLK, SMG1, SNRK, SPEG, SRC, SRMS, SRPK1, SRPK2, SRPK3, STK10, STK11, STK16, STK17A, STK17B, STK24, STK25, STK26, STK3, STK31, STK32A, STK32B, STK32C, STK33, STK35, STK36, STK38, STK38L, STK39, STK4, STK40, STKLD1, STRADA, STRADB, STYK1, SYK, TAOK1, TAOK2, TAOK3, TBCK, TBK1, TEC, TEK, TESK1, TESK2, TEX14, TGFBR1, TGFBR2, TIE1, TLK1, TLK2, TNIK, TNK1, TNK2, TNNI3K, TP53RK, TRIB1, TRIB2, TRIB3, TRIO, TRPM6, TRPM7, TSSK1B, TSSK2, TSSK3, TSSK4, TSSK6, TTBK1, TTBK2, TTK, TTN, TXK, TYK2, TYRO3, UHMK1, ULK1, ULK2, ULK3, ULK4, VRK1, VRK2, VRK3, WEE1, WEE2, WNK1, WNK2, WNK3, WNK4, YES1, ZAP70
